Paper: PMC2496917 (part 2 of 2)
Gene lists read by software from the paper's tables and supplementary files (Rummagene). Names were converted to human gene symbols, whatever the organism studied; row order is not kept.

Column: 1471-2164-9-348-S2.xls-24h_Rapamycin-Ensembl_Gene_ID
Genes (494): AADACL2, AAMP, ABI3BP, ACAA1, ACACB, ACHE, ACOT7, ACRBP, ACTB, ADCY2, ADGRL3, ADIPOR2, ADISSP, ADPGK, ADRB3, ADRM1, AFG3L2, AGPAT5, AHNAK, AHSA1, AKT1, ALDH7A1, ALDOA, ALG13, AMBP, AMELX, ANGPTL4, ANKRD13D, ANKRD23, ANP32B, ANXA2, ANXA3, APOL5, ARF5, ARF6, ARFGAP2, ARHGDIB, ARL4D, ASCL2, ASPSCR1, ASTL, ATAD2, ATAD3B, ATAD5, ATF5, ATG4B, ATP5F1A, ATP5F1B, ATP5F1C, ATP5MC1, ATP5MC3, ATP5PB, ATP5PF, ATP6V1B1, AURKA, AURKAIP1, B4GALT6, BAG3, BMP7, BOC, BRF1, BRMS1L, BSND, BST2, C19orf53, C8G, CALML5, CAMK1, CAMK2A, CAPN11, CARHSP1, CBY1, CCDC152, CCDC85B, CCM2, CCM2L, CCNI, CCNJL, CD164, CD48, CD55, CD9, CDC37, CDC42EP1, CDC45, CDC6, CDCA5, CDCA7, CDKN2B, CEBPE, CENPM, CFHR3, CFL1, CHCHD2, CHMP2A, CIB3, CIT, CKB, CLC, CLCA1, CLEC4C, CLN6, CLTB, CMC2, CMPK1, CNBP, CNPY3, COLEC11, COMMD4, COPG1, COQ4, CORO1A, CORO1B, COX4I1, COX5A, COX7B, CPNE5, CRAT, CROCC, CRYAB, CRYBA4, CSN3, CSNK2A2, CSRP1, CSRP3, CST1, CST3, CST4, CYBA, CYC1, DAPK3, DCXR, DDIT4, DDX24, DDX49, DDX5, DDX56, DHCR24, DHFR2, DHRS2, DHX38, DKK2, DLST, DMRT3, DNAI2, DNAJA1, DNAJC8, DTL, DTYMK, DUSP15, ECE1, ECT2, EEF1A2, EEF1D, EIF2B5, EIF3C, EIF4G1, EIF4G2, EIF5, EMD, EML3, EMP1, ENO1, ENPP5, ERP27, ETFDH, EWSR1, F11R, FAH, FAM186B, FBXO8, FBXW5, FCER2, FEN1, FLNC, FLRT1, FOXD3, FOXQ1, FUS, FZD9, G0S2, GAPDH, GJA9, GLO1, GMPPB, GNAQ, GPNMB, GRM4, GSC2, GSS, GSTA5, GTPBP6, GUK1, H1-5, H2AC6, H2AX, H3-3A, H3-3B, HAS3, HDLBP, HES6, HIGD1B, HIRA, HMGCS1, HNRNPA1, HNRNPA2B1, HNRNPAB, HNRNPDL, HNRNPF, HPCA, HPCAL1, HSD17B14, HSP90AA1, HSP90AB1, HSPA12B, HSPA5, HYAL3, IDH1, IER3, IGFBP1, IKZF1, IL17RA, INSIG1, IQSEC1, IRAK1, IRGC, IRGQ, ITGB1BP2, ITIH2, ITM2C, ITPKB, KCNE4, KEAP1, KREMEN2, KRT18, KRT33A, KRT34, KRT86, LAMA5, LDHA, LIG1, LMAN2, LMNA, LONP1, LRPAP1, LRRC2, LRRC59, MAD2L1, MAP7D1, MAPK13, MARS1, MBD3, MBOAT7, MCF2, MCM6, MEIS3, MEP1B, MGST1, MLLT1, MRPL27, MRPL51, MRPL52, MSANTD3, MUC1, MVK, MXD4, MYL6, NAA10, NARF, NCAPG2, NDUFAB1, NDUFB11, NDUFB3, NDUFB6, NDUFB9, NDUFS2, NDUFS6, NECAP1, NIT2, NLRP12, NME1-NME2, NME9, NPR3, NR2F6, NRTN, NT5C, NT5DC2, NUCKS1, NUTF2, OAZ2, OCIAD1, ODF2, OR2Z1, OR5B3, OR5J2, ORAI3, OXNAD1, P4HB, PABPC4, PADI1, PAFAH2, PAQR4, PCCB, PCMT1, PCNA, PDHA2, PDIA2, PFN2, PGAP4, PGRMC1, PHETA1, PIP, PITPNM3, PKM, PKP3, PLAC1, PLCL1, PLS3, PLXNB2, PNMT, PNP, PNRC1, POLR2E, POMP, PPAN, PPIB, PPP1R3B, PRAMEF2, PRDX1, PRDX4, PRDX5, PRKCSH, PRR14, PRTFDC1, PSAP, PSD, PSMB6, PSMB7, PSMC3, PSMC5, PSMD2, PSMD3, PTGES, PTGR2, PTP4A2, PTPA, RAB25, RAB32, RAD54L, RAD9A, RALB, RALY, RBX1, RDH13, RDH8, REG4, RELN, RFC4, RFX1, RHOD, RNASET2, ROMO1, RPL10L, RPL11, RPL18, RPL28, RPL32, RPL35, RPL37A, RPL6, RPLP2, RPS14, RPS19, RPS2, RPS24, RPS3A, RPS8, RPS9, RSPRY1, RUVBL2, S100A14, S100A6, S100A8, SACK1E, SAP18, SARAF, SAT1, SCAF4, SCGB2A2, SCN2B, SCP2, SDHA, SEC24C, SEC61A1, SEC62, SEMA6D, SENP2, SHCBP1, SIL1, SIPA1L3, SLC12A6, SLC16A6, SLC16A8, SLC23A1, SLC25A24, SLC25A29, SLC25A6, SLC33A1, SLC52A1, SLC6A8, SMARCB1, SMARCD2, SNCA, SNCG, SNRK, SNRPN, SNX17, SPATA6L, SPCS1, SPDYA, SREBF2, SRP9, SRSF2, SRSF5, SSNA1, SSR4, SSX1, STC2, STIM2, STIP1, SUB1, SUFU, SUMO3, SURF6, TAAR1, TACC3, TATDN2, TBCB, TCN1, TENT5B, TERF2, TFRC, THOC6, TIGIT, TIMELESS, TK1, TKT, TLR8, TMED10, TMED2, TMEM160, TMEM33, TMEM47, TMSB10, TNNC1, TNNT2, TNNT3, TOPBP1, TPD52L2, TPI1, TREM1, TRIM23, TRIM28, TRMT61A, TSPAN13, TSSK6, TUBA1C, TUBA4A, TUBB4A, TUFM, TXNRD1, TYMS, UBB, UBE2M, UBE2S, USP18, USP5, VAPB, VILL, VMP1, VPS33B, WDR48, WNT1, WNT10B, XRCC6, ZC3H7B, ZNF214, ZNF26, ZNF543, ZNF546, ZNF559, ZNF607, ZNF79, ZSCAN29

Column: 1471-2164-9-348-S2.xls-24h_Rapamycin-HGNC_Symbol
Genes (522): AADACL2, AAMP, ABI3BP, ACAA1, ACACB, ACHE, ACOT7, ACRBP, ACTB, ADCY2, ADGRL3, ADIPOR2, ADISSP, ADPGK, ADRB3, ADRM1, AFG3L2, AGPAT5, AHNAK, AHSA1, AKT1, ALDH7A1, ALDOA, ALG13, AMBP, AMELX, ANGPTL4, ANKRD13D, ANKRD23, ANP32B, ANXA2, ANXA3, APOL5, ARF5, ARF6, ARFGAP2, ARHGDIB, ARHGDIG, ARL4D, ARPC1A, ASCL2, ASPSCR1, ASTL, ATAD2, ATAD3B, ATAD5, ATF5, ATP5F1A, ATP5F1B, ATP5F1C, ATP5MC1, ATP5MC3, ATP5PB, ATP5PF, ATP6V1B1, AURKA, AURKAIP1, B4GALT6, BAG3, BMP7, BOC, BRF1, BRMS1L, BSND, BST2, C19orf53, C8G, CALML5, CAMK1, CAMK2A, CAPN11, CARHSP1, CBY1, CCDC85B, CCM2, CCM2L, CCNI, CCNJL, CD164, CD48, CD55, CD9, CDC37, CDC42EP1, CDC45, CDC6, CDCA5, CDCA7, CDKN2B, CEBPE, CENPM, CFL1, CHCHD2, CHMP2A, CIB3, CIT, CKB, CLC, CLCA1, CLEC4C, CLN6, CLTB, CMC2, CMPK1, CNBP, CNPY3, COLEC11, COMMD4, COPG1, COQ4, CORO1A, CORO1B, COX4I1, COX5A, COX7B, CPNE5, CRAT, CROCC, CRYAB, CRYBA4, CSN3, CSNK2A2, CSNK2B, CSRP1, CSRP3, CST1, CST3, CST4, CYBA, CYC1, DAPK3, DCXR, DDIT4, DDR1, DDX24, DDX3X, DDX49, DDX5, DDX56, DHCR24, DHFR2, DHRS2, DHX38, DKK2, DLST, DMRT3, DNAI2, DNAJA1, DNAJC8, DTL, DTYMK, DUSP15, ECE1, ECT2, EEF1A2, EEF1D, EIF2B5, EIF3C, EIF4G1, EIF4G2, EIF5, EMD, EML3, EMP1, ENO1, ENPP5, ERP27, ETFDH, EWSR1, EXOSC6, F11R, FAH, FAM186B, FBXO8, FBXW5, FCER2, FEN1, FLNC, FLRT1, FOXD3, FOXQ1, FUS, FZD9, G0S2, GAPDH, GJA10, GLO1, GMPPB, GNAQ, GPNMB, GRM4, GSC2, GSS, GSTA5, GTPBP6, GUK1, H1-5, H2AC6, H2AX, H2BC12L, H3-3A, H3-3B, HAS3, HDLBP, HES6, HIGD1B, HIRA, HLA-B, HLA-E, HLA-F, HLA-G, HMGCS1, HNRNPA1, HNRNPA2B1, HNRNPAB, HNRNPDL, HNRNPF, HPCA, HPCAL1, HSD17B14, HSP90AA1, HSP90AB1, HSPA12B, HSPA5, IDH1, IER3, IGFBP1, IKZF1, IL17RA, INSIG1, IQSEC1, IRAK1, IRGC, IRGQ, ITGB1BP2, ITIH2, ITM2C, ITPKB, KCNE4, KEAP1, KREMEN2, KRT18, KRT34, KRT86, LAMA5, LAT, LDHA, LIG1, LMAN2, LMNA, LONP1, LRPAP1, LRRC2, LRRC59, MAD2L1, MAGEA1, MAP7D1, MAPK13, MBD3, MBOAT7, MCF2, MCM6, MEIS3, MEP1B, MGST1, MLLT1, MRPL12, MRPL23, MRPL27, MRPL51, MRPL52, MUC1, MVK, MXD4, MYL6, NAA10, NARF, NCAPG2, NDUFA13, NDUFAB1, NDUFB11, NDUFB3, NDUFB6, NDUFB9, NDUFS2, NDUFS6, NECAP1, NIT2, NLRP12, NME1, NME9, NOL12, NPR3, NR2F6, NRTN, NT5C, NT5DC2, NUCKS1, NUTF2, OAZ2, OCIAD1, ODF2, OMP, OR2Z1, OR5B3, OR5J2, ORAI3, OXNAD1, P4HB, PABPC4, PADI1, PAFAH2, PAQR4, PCCB, PCMT1, PCNA, PDHA2, PFDN6, PFN2, PGAP4, PGRMC1, PHETA1, PIP, PITPNM3, PKM, PKP3, PLAC1, PLCL1, PLS3, PLXNB2, PNMA6A, PNMT, PNRC1, POLR2E, POMP, PPAN, PPIB, PPP1CB, PPP1R3B, PRAMEF2, PRDX1, PRDX4, PRDX5, PRICKLE4, PRKCSH, PRKDC, PRR14, PRTFDC1, PSAP, PSD, PSMB6, PSMB7, PSMB9, PSMC3, PSMC5, PSMD2, PSMD3, PTGES, PTGR2, PTP4A2, PTPA, RAB25, RAB32, RAD54L, RAD9A, RALB, RALY, RBX1, RDH13, RDH8, REG4, RELN, RFC4, RFX1, RHOD, RNASET2, ROMO1, RPL10L, RPL11, RPL18, RPL28, RPL32, RPL35, RPL37A, RPL6, RPLP2, RPS14, RPS18, RPS19, RPS2, RPS24, RPS29, RPS3A, RPS8, RPS9, RSPRY1, RUVBL2, S100A14, S100A6, S100A8, SACK1E, SAP18, SARAF, SAT1, SCAF4, SCGB2A2, SCN2B, SCP2, SDHA, SEC24C, SEC61A1, SEC62, SELENOP, SEMA6D, SENP2, SHCBP1, SIL1, SIPA1, SIPA1L3, SLC12A6, SLC16A6, SLC16A8, SLC23A1, SLC25A24, SLC25A29, SLC25A6, SLC33A1, SLC52A1, SLC6A8, SMARCB1, SMARCD2, SNCA, SNCG, SNRK, SNRPE, SNRPN, SNX17, SPATA6L, SPCS1, SREBF2, SRP9, SRSF2, SRSF5, SSNA1, SSR4, SSX1, STARD10, STC2, STIM2, STIP1, SUB1, SUFU, SUMO3, SURF6, TAAR1, TACC3, TATDN2, TAX1BP3, TBCB, TCN1, TENT5B, TERF2, TFRC, THOC6, TIGIT, TIMELESS, TK1, TKT, TLR8, TMED10, TMED2, TMEFF1, TMEM160, TMEM33, TMEM47, TMSB10, TNFRSF13B, TNNC1, TNNT2, TNNT3, TOPBP1, TPD52L2, TPI1, TREM1, TRIM23, TRIM26, TRIM28, TRMT61A, TSPAN13, TSPAN4, TSSK6, TUBA1C, TUBA4A, TUBA4B, TUBB, TUFM, TXNIP, TXNRD1, TYMS, UBB, UBE2M, UBE2S, UHRF1, USP18, USP5, VAPB, VILL, VMP1, VPS33B, WDR48, WNT1, WNT10B, XRCC6, ZC3H7B, ZNF214, ZNF26, ZNF543, ZNF546, ZNF559, ZNF607, ZNF79, ZSCAN29

Column: 1471-2164-9-348-S2.xls-48h_Rapamycin-Ensembl_Gene_ID
Genes (480): ACADS, ACAT1, ACHE, ACKR3, ACOT7, ACSL6, ACTB, ACVR1, ADCY2, ADCY5, ADH5, ADISSP, ADRM1, AFG3L2, AHNAK, AHSA1, AKT1, ALDH7A1, ALDOA, ALG13, AMBP, ANGPTL4, ANKRD13D, ANLN, ANP32B, ANXA2, ANXA3, APOBEC3B, ARF3, ARF6, ARFGAP2, ARHGAP4, ARHGAP6, ARHGDIB, ASCL2, ASPM, ATAD2, ATAD3B, ATAD5, ATF3, ATG4B, ATP10B, ATP2A2, ATP5F1A, ATP5F1C, ATP5F1E, ATP5MC1, ATP5MC3, ATP5MG, ATP5MJ, ATP5PB, ATP5PF, AUP1, AURKA, B2M, BAG3, BAMBI, BANF1, BRF1, BST2, BUB1, BUB1B, C19orf53, C1QTNF8, CALML5, CAMK1, CAMK2A, CAMKV, CAPN11, CAPNS1, CARHSP1, CAT, CCDC152, CCL2, CCM2, CCNB2, CCNDBP1, CCNI, CCNO, CD164, CD55, CD9, CDC6, CDCA5, CDK1, CDK4, CEBPE, CENPF, CENPM, CENPN, CENPU, CEP55, CFL1, CHCHD2, CHMP2A, CKB, CKS1B, CKS2, CLN6, CLUL1, COL12A1, COMMD10, COMMD4, COPG1, COQ4, CORO1A, CORO1B, COX4I1, COX5A, COX6C, COX7B, CRAT, CROCC, CRYAB, CSF2RA, CSF3, CST1, CST3, CST4, CYBA, CYP11A1, DAPK3, DDIT4, DDX5, DKK1, DNAI2, DNAJA1, DNM2, DOK3, DTYMK, DUSP15, DYNLRB2, ECE1, ECT2, EDF1, EDN2, EEF1A2, EEF1D, EFHC1, EGR1, EGR2, EIF2B5, EIF3C, EIF4A2, EIF4G2, EIF5, EIF5A, ELF3, EMP1, ENO1, EPAS1, EPHA2, EPHB6, ERGIC2, ERP27, ETFDH, EWSR1, F11R, FBXW5, FDPS, FEN1, FEZF1, FKBP1A, FLNC, FOXD3, FOXM1, FOXQ1, FUS, FXYD3, FZD4, GABRA2, GAPDH, GBP3, GGH, GJA9, GLO1, GNA13, GPNMB, GPR137B, GRM4, GSC2, GSS, GUK1, H1-4, H1-5, H2AX, H3-3B, H3C4, HES6, HLA-DQB1, HMGB2, HMGCS1, HNRNPA1, HNRNPA2B1, HNRNPAB, HNRNPDL, HOMER3, HPCA, HPCAL1, HSD17B14, HSP90AB1, HSPA5, HYAL3, IARS2, ID1, IDH1, IER3, IFI44L, IGFBP3, IL17RA, INPP5A, INSIG1, INSR, INTS11, IQSEC1, IRGC, ITIH2, ITM2C, IVL, KCNE4, KCNRG, KDM4C, KEAP1, KIF18A, KIF20A, KIF2C, KLF2, KLHDC8B, KNL1, KRABD5, KREMEN2, KRT33A, KRT86, LAMA4, LAMA5, LASP1, LCN2, LDHA, LGALS9, LIG1, LMAN2, LONP1, LRRC59, MAD2L1, MAL2, MARS1, MBD3, MBOAT7, MCM6, MELK, MEP1B, MGAT4B, MGP, MGST1, MKI67, MLLT1, MRPL27, MRTFA, MT1F, MTDH, MUC1, MX1, MXD4, MYC, MYL6, MYO6, NARF, NCAPG2, NCKAP1, NDC80, NDUFAB1, NDUFB6, NDUFB9, NDUFS6, NEDD9, NEK2, NLRP12, NME1-NME2, NPTX1, NPY1R, NR2F6, NRBP1, NRTN, NT5C, NTN1, NTN4, NUF2, NUSAP1, NUTF2, OCIAD1, ODF2, OR2Z1, OR5B3, OTUD7A, P4HB, PABPC1, PABPC4, PADI2, PAQR4, PBK, PCCB, PCLAF, PCMT1, PDE5A, PDHA2, PDIA2, PEDS1-UBE2V1, PGRMC1, PHETA1, PIMREG, PITPNM1, PKM, PKP3, PLK1, PLXNB2, PNRC1, POC1A, POLDIP2, POLR2E, PPIB, PRDX1, PRDX4, PRDX5, PRKCSH, PRR14, PSAP, PSCA, PSD, PSMB6, PSMB7, PSMC5, PSMD3, PSRC1, PTGES, PTP4A2, PYROXD2, RAB11A, RAB9A, RACGAP1, RAD54L, RAD9A, RALB, RALY, RBX1, RCN3, RDH13, RFX1, RNASET2, ROMO1, RPL10, RPL10L, RPL11, RPL18, RPL19, RPL23, RPL26, RPL30, RPL32, RPL34, RPL36AL, RPL37, RPL37A, RPL5, RPL6, RPL9, RPLP0, RPLP1, RPLP2, RPS14, RPS19, RPS2, RPS23, RPS24, RPS3A, RPS8, RPS9, RRBP1, RSF1, S100A14, S100A6, S100A8, SACK1E, SARAF, SCPEP1, SDHA, SEC24C, SEC61A1, SH3BGRL, SHCBP1, SIL1, SIPA1L3, SLC16A8, SLC25A29, SLC25A6, SLC26A7, SLC66A3, SLMAP, SMARCD2, SMC2, SNRPB, SNRPN, SNX15, SNX17, SPAG5, SPAG7, SPX, SQLE, SRP9, SRSF2, SSNA1, STC2, STIP1, SUB1, SUMO3, SURF6, TACC3, TBCD, TCN1, TENT5B, TIMELESS, TK1, TKT, TMED10, TMED2, TMEM160, TMEM47, TMPRSS4, TNK2, TNNT2, TNNT3, TOMM34, TOR4A, TPD52L2, TPI1, TPT1, TREM1, TRIM28, TRIM3, TRIM54, TRMT61A, TSC22D1, TSSK6, TTC33, TTK, TUBA1A, TUBA1C, TUBA4A, TUBB4A, TUFM, TXNRD1, TYMS, UBB, UBE2C, UBE2E2, UBE2M, UBE2S, USP5, VILL, VPS33B, WNT1, WNT10A, XRCC6, YWHAH, YWHAZ, ZBTB16, ZC3H7B, ZMAT1, ZNF214, ZNF223, ZNF397, ZNF473, ZNF556, ZNF563, ZNF569, ZNF583, ZNF780A, ZNF79, ZSCAN16, ZSCAN29, ZWINT

Column: 1471-2164-9-348-S2.xls-48h_Rapamycin-HGNC_Symbol
Genes (509): ACADS, ACAT1, ACHE, ACKR3, ACOT7, ACSL6, ACTB, ACVR1, ADCY2, ADCY5, ADH5, ADISSP, ADRM1, AFG3L2, AHNAK, AHSA1, AKT1, ALDH7A1, ALDOA, ALG13, AMBP, ANGPTL4, ANKRD13D, ANLN, ANP32B, ANXA2, ANXA3, APOBEC3B, APOBEC3D, ARF3, ARF6, ARFGAP2, ARHGAP4, ARHGAP6, ARHGDIB, ARHGDIG, ARPC1A, ASB3, ASCL2, ASPM, ATAD2, ATAD3B, ATAD5, ATF3, ATP10B, ATP2A2, ATP5F1A, ATP5F1C, ATP5F1E, ATP5MC1, ATP5MC3, ATP5MG, ATP5MJ, ATP5PB, ATP5PF, AUP1, AURKA, B2M, BAG3, BAMBI, BANF1, BRF1, BST2, BUB1, BUB1B, C19orf53, C1QTNF8, CALML5, CAMK1, CAMK2A, CAMKV, CAPN11, CAPNS1, CARHSP1, CAT, CCL2, CCM2, CCNB2, CCNDBP1, CCNI, CCNO, CD164, CD55, CD9, CDC6, CDCA5, CDK4, CEBPE, CENPF, CENPM, CENPN, CENPU, CEP55, CFL1, CHCHD2, CHMP2A, CKB, CKS1B, CKS2, CLN6, CLUL1, COL12A1, COMMD10, COMMD4, COPG1, COQ4, CORO1A, CORO1B, COX4I1, COX5A, COX6C, COX7B, CRAT, CROCC, CRYAB, CSF2RA, CSF3, CSNK2B, CST1, CST3, CST4, CYBA, CYP11A1, DAPK3, DDIT4, DDR1, DDX3X, DDX5, DKK1, DNAI2, DNAJA1, DNM2, DOK3, DTYMK, DUSP15, DYNLRB2, ECE1, ECT2, EDF1, EDN2, EEF1A2, EEF1D, EEF1G, EFHC1, EGR1, EGR2, EIF2B5, EIF3C, EIF4A2, EIF4G2, EIF5, EIF5A, ELF3, EMP1, ENO1, EPAS1, EPHA2, EPHB6, ERGIC2, ERP27, ETFDH, EWSR1, F11R, FBXW5, FDPS, FEN1, FEZF1, FKBP1A, FLNC, FOXD3, FOXM1, FOXQ1, FUS, FXYD3, FZD4, GABRA2, GAPDH, GBP3, GGH, GJA10, GLO1, GNA13, GPNMB, GPR137B, GRM4, GSC2, GSS, GUK1, H1-4, H1-5, H2AX, H2BC12L, H3-3B, H3C4, HES6, HLA-DQB1, HLA-DRB3, HLA-DRB5, HLA-E, HLA-F, HMGB2, HMGCS1, HNRNPA1, HNRNPA2B1, HNRNPAB, HNRNPDL, HOMER3, HPCA, HPCAL1, HSD17B14, HSP90AB1, HSPA5, IARS2, ID1, IDH1, IER3, IFI44L, IGFBP3, IL17RA, INPP5A, INSIG1, INSR, INTS11, IQSEC1, IRGC, ITIH2, ITM2C, IVL, KCNE4, KDM4C, KEAP1, KIF18A, KIF20A, KIF2C, KLF2, KLHDC8B, KNL1, KREMEN2, KRT86, LAMA4, LAMA5, LASP1, LBH, LCN2, LDHA, LGALS9, LIG1, LMAN2, LONP1, LRRC59, MAD2L1, MAL2, MBD3, MBOAT7, MCM6, MELK, MEP1B, MGAT4B, MGP, MGST1, MKI67, MLLT1, MRPL12, MRPL27, MRTFA, MT1F, MTDH, MUC1, MX1, MXD4, MYC, MYL6, MYO6, NARF, NCAPG2, NCKAP1, NDC80, NDUFAB1, NDUFB6, NDUFB9, NDUFS6, NEDD9, NEK2, NLRP12, NME1, NME2, NPTX1, NPY1R, NR2F6, NRBP1, NRTN, NT5C, NTN1, NTN4, NUF2, NUSAP1, NUTF2, OCIAD1, ODF2, OMP, OR2Z1, OR5B3, OTUD7A, P4HB, PABPC1, PABPC4, PADI2, PAQR4, PBK, PCCB, PCLAF, PCMT1, PDE5A, PDHA2, PGRMC1, PHETA1, PIMREG, PITPNM1, PKM, PKP3, PLK1, PLXNB2, PNMA6A, PNRC1, POC1A, POLDIP2, POLR2E, PPIB, PRDX1, PRDX4, PRDX5, PRICKLE4, PRKCSH, PRKDC, PRR14, PSAP, PSCA, PSD, PSMB6, PSMB7, PSMB9, PSMC5, PSMD3, PSRC1, PTGES, PTP4A2, PYROXD2, RAB11A, RAB9A, RACGAP1, RAD54L, RAD9A, RALB, RALY, RBX1, RCN3, RDH13, RFX1, RNASET2, RNF103, RNF208, ROMO1, RPL10, RPL10L, RPL11, RPL18, RPL19, RPL23, RPL26, RPL30, RPL32, RPL34, RPL36AL, RPL37, RPL37A, RPL5, RPL6, RPL9, RPLP0, RPLP1, RPLP2, RPS14, RPS17, RPS18, RPS19, RPS2, RPS23, RPS24, RPS29, RPS3A, RPS8, RPS9, RRBP1, RSF1, S100A14, S100A6, S100A8, SACK1E, SARAF, SCPEP1, SDHA, SEC24C, SEC61A1, SELENOP, SH3BGRL, SHCBP1, SIL1, SIPA1L3, SLC16A8, SLC25A29, SLC25A6, SLC26A7, SLC66A3, SLC7A9, SLMAP, SMARCD2, SMC2, SNRPB, SNRPE, SNRPN, SNX15, SNX17, SPAG5, SPAG7, SPX, SQLE, SRP9, SRSF2, SSNA1, STARD10, STC2, STIP1, SUB1, SUMO2, SUMO3, SURF6, TACC3, TAX1BP3, TBCD, TCN1, TENT5B, TIMELESS, TK1, TKT, TMED10, TMED2, TMEM160, TMEM47, TMPRSS4, TNFRSF13B, TNK2, TNNT2, TNNT3, TOMM34, TOR4A, TPD52L2, TPI1, TPT1, TREM1, TRIM13, TRIM28, TRIM3, TRIM54, TRMT61A, TSC22D1, TSPAN4, TSSK6, TTC33, TTK, TUBA1A, TUBA1C, TUBA4A, TUFM, TWF2, TXNIP, TXNRD1, TYMS, UBB, UBE2C, UBE2E2, UBE2M, UBE2S, UBE2V1, UHRF1, USP5, VILL, VPS33B, WNT1, WNT10A, XRCC6, YWHAH, YWHAZ, ZBTB16, ZC3H7B, ZMAT1, ZNF214, ZNF223, ZNF267, ZNF397, ZNF473, ZNF556, ZNF563, ZNF569, ZNF583, ZNF780A, ZNF79, ZSCAN16, ZSCAN29, ZWINT

Column: 1471-2164-9-348-S2.xls-PI3KmTOR_associated-Unnamed_0
Genes (14): AKT1, BAD, EIF4A1, EIF4A2, EIF4E, EIF4EBP1, EIF4G1, EIF4G3, MTOR, PDK1, PIK3CA, PTEN, RPS6, RPS6KB1

Column: 1471-2164-9-348.nxml--BT-474_breast_cancer_cell_line_RPS6KB1-suppressed
Caption: We also compared the individual gene expression profiles between Ly294002- and rapamycin-treated and RPS6KB**1**  Genes responsive to PI3K, mTOR and p70S6K inhibitions in breast cancer cell linesGene NameARL11B2MCECR1PCDH10PCDH11YPPP1R12BPSORS1C1ST3GAL6CDKN2BMCF-7 breast cancer cell line, RPS6KB1-suppressedCOL5A1FAM5CRELBSOX15VTCN1IFI44LOASLSCD
Genes (17): ADA2, ARL11, B2M, BRINP3, CDKN2B, COL5A1, IFI44L, OASL, PCDH10, PCDH11Y, PPP1R12B, PSORS1C1, RELB, SCD, SOX15, ST3GAL6, VTCN1

Column: 1471-2164-9-348-S4.xls-DEG_in_Ly294002_rapamycin-Table_highlighting_78_genes_that_were_differentially_expressed_in_both_BT-474_and_MCF-7_breast_cancer_cell_lines_with_both_Ly294002_and
Caption: We also compared the individual gene expression profiles between Ly29**4**  Additional File 4Common differentially expressed genes by inhibitor and siRNA treatments in BT-474 and MCF-7  Click here for file
Genes (76): AHSA1, AKT1, ANKRD13D, ATP5F1B, AUP1, CDC37, CDC42EP1, CDK8, CNTN4, COMMD4, CROCC, DUSP15, ECE1, ECHS1, EEF1A2, EIF2B5, EML3, ENO1, FDPS, FEN1, GRM4, H2AX, HAGHL, HDLBP, HNRNPA1, INSIG1, KRT33A, MUC1, MXD4, NARF, NDUFS6, NRTN, ODF2, OR2T29, OR2T5, P4HB, PABPC4, PCMT1, PDAP1, PDHA2, PNRC1, POLDIP2, PRDX1, PRKCSH, PSAP, RDH13, RHOD, RPL10L, RPS2, RUVBL2, S100A14, SACK1E, SERPINB6, SIL1, SIPA1, SLC25A24, SMARCB1, SMARCD2, SNX17, SSNA1, STARD10, STIP1, STOML2, SURF6, TAX1BP3, TIMM10, TKT, TMEM160, TNNT3, TPD52L2, TREM1, TUFM, UBE2S, VILL, XRCC6, ZNF607

Column: 1471-2164-9-348-S4.xls-DEG_in_Ly294002_rapamycin-Unnamed_1
Genes (78): AHSA1, AKT1, ANKRD13D, ATP5F1B, AUP1, CDC37, CDC42EP1, CDK8, CNTN4, COMMD4, CROCC, DTYMK, DUSP15, ECE1, ECHS1, EEF1A2, EIF2B5, EML3, ENO1, FDPS, FEN1, GRM4, H2AX, HAGHL, HDLBP, HNRNPA1, INSIG1, KRT33A, MUC1, MXD4, NARF, NDUFS6, NRTN, ODF2, OR2T29, OR2T5, P4HB, PABPC4, PCMT1, PDAP1, PDHA2, PNRC1, POLDIP2, PRDX1, PRKCSH, PRKDC, PSAP, RDH13, RHOD, RPL10L, RPS2, RUVBL2, S100A14, SACK1E, SERPINB6, SIL1, SIPA1, SLC25A24, SMARCB1, SMARCD2, SNX17, SSNA1, STARD10, STIP1, STOML2, SURF6, TAX1BP3, TIMM10, TKT, TMEM160, TNNT3, TPD52L2, TREM1, TUFM, UBE2S, VILL, XRCC6, ZNF607
